Gene lists read by software from the paper's tables and supplementary files (Rummagene). Names were converted to human gene symbols, whatever the organism studied; row order is not kept.

Genes (5): C6, DIO2, C5, C4A, CD80
Column: 10661_2025_14975_MOESM1_ESM.docx-17-Unnamed_0

Paper: PMC12812775
